Paper: PMC10937393 (part 3 of 3)
Source: Rummagene, which extracts columns of genes from supplementary tables. Genes are given as human symbols even where the study used another organism, and not in the table's order.

Column: 41588_2024_1653_MOESM5_ESM.xlsx-26-Symbols
Genes (1230): AAMDC, AATF, ABCA1, ABCD4, ACAT2, ACBD5, ACE, ACLY, ACOT8, ACSL4, ACSS1, ACTA2, ACTG1, ACTR2, ADAM12, ADAMTS10, ADAMTS17, ADAMTS20, ADARB2, ADCY8, ADGRA3, ADGRB3, ADGRG1, ADGRV1, AFF1, AGAP1, AGPAT1, AJAP1, AK3, AK5, AKAP13, AKAP19, AKAP6, AKNA, ALCAM, ALDH2, ALDOA, ALDOC, AMER2, AMMECR1L, AMPD3, ANAPC16, ANGPT1, ANKEF1, ANKHD1-EIF4EBP3, ANKRD12, ANKRD13D, ANKRD26, ANKRD27, ANKRD34A, ANKRD44, ANKRD6, ANLN, ANO2, ANO4, ANOS1, ANTXR2, AP1S2, AP2B1, AP2M1, AP2S1, AP4E1, APLP2, APOD, APOLD1, APPL2, AQP4, AREL1, ARHGAP23, ARHGAP26, ARHGAP39, ARHGAP42, ARHGAP6, ARHGEF28, ARHGEF38, ARHGEF4, ARID4A, ARL1, ARL15, ARL17A, ARL17B, ARL6IP1, ARNT2, ARPC2, ASAH1, ASAP1, ASB1, ASNSD1, ASPM, ATAD1, ATG4C, ATM, ATP1A3, ATP1B1, ATP1B2, ATP2A2, ATP2B4, ATP5F1B, ATP5MC1, ATP6AP1, ATP6V0C, ATP6V0E2, ATP6V1E1, ATP8A1, AVIL, B3GALNT1, B4GALT6, BACE1, BACH1, BAG1, BAG2, BAHCC1, BAIAP3, BAZ2B, BBX, BCCIP, BCL2, BCL6, BCR, BDH1, BEX1, BEX3, BEX5, BIN1, BMPR1A, BNIP3L, BOLA1, BOLA3, BPNT2, BRAT1, BSCL2, BSG, BTF3, BZW1, C10orf143, C11orf65, C11orf87, C12orf42, C12orf75, C2orf15, C3orf80, C6orf62, C6orf89, C7orf25, C9orf78, C9orf85, CA12, CA3, CACNA1G, CACUL1, CADM1, CADM3, CADPS2, CALB1, CALD1, CALM1, CALR, CAMK2D, CANX, CAPN7, CARMIL1, CASP6, CASP7, CAV1, CBLN4, CBR4, CBX1, CCDC122, CCDC146, CCDC152, CCDC192, CCDC30, CCDC38, CCKAR, CCKBR, CCNA2, CCNG2, CCP110, CD320, CD58, CDCA8, CDH11, CDH2, CDH3, CDK10, CDK12, CDK17, CDK18, CDK19, CDK2AP2, CDK5RAP2, CDKL1, CDO1, CELF6, CEND1, CENPS-CORT, CEP290, CEP41, CERS6, CFAP161, CFAP43, CFAP44, CFAP54, CFAP91, CFLAR, CHCHD2, CHD7, CHDH, CHGB, CHODL, CHORDC1, CHST8, CIMIP5, CITED2, CLCN5, CLIC4, CLK1, CLMN, CLN3, CLPB, CLPTM1, CLSTN2, CLTC, CMTM4, CMYA5, CNGB1, CNN3, CNNM3, CNOT3, CNST, CNTNAP4, CNTRL, COA4, COIL, COL11A1, COL24A1, COL2A1, COL4A1, COL4A2, COMMD10, COMMD8, COPG1, COPG2, COPS2, COPZ1, COQ8B, CORT, COX20, COX5A, COX5B, COX6B1, COX7C, COX8A, CPAP, CPED1, CPNE2, CPQ, CPSF3, CRADD, CREB3L2, CREB5, CREG2, CRELD1, CRISPLD2, CRKL, CROCC, CRYAB, CRYBG3, CRYZ, CSGALNACT1, CSPP1, CTBP2, CTNNA3, CTSB, CWC27, CWF19L1, CXXC5, CYCS, CYP4X1, CYSLTR2, DALRD3, DCAF13, DCAKD, DCBLD2, DCLRE1A, DCLRE1C, DCTPP1, DDB2, DDIT4, DDX21, DDX24, DDX49, DEK, DENND2A, DENND5B, DET1, DGKG, DGKH, DHRS12, DHRS4L2, DHX57, DISP2, DIXDC1, DLG1, DLG3, DNA2, DNAH7, DNAI1, DNAJB11, DNAJB2, DNAJB6, DNAJC2, DNM3, DOCK10, DOCK5, DOCK9, DOLK, DPF1, DPF3, DPP10, DPY19L1, DPYD, DPYSL3, DR1, DRC11, DRC5, DRD1, DRD5, DST, DTNA, DUOX1, DYM, DYNC1LI1, DYNLT3, DZIP1L, E2F3, E2F5, ECH1, EEF1D, EFEMP1, EFHC1, EFHD1, EHMT1, EIF2S3, EIF3K, EIF4A2, EIF4G2, ELF1, ELOVL6, ELP6, EMSY, ENOPH1, ENOX1, ENTREP1, EPB41L4A, EPB41L4B, EPCAM, EPN2, ERBB4, ERG28, ERP29, ERV3-1, ESF1, EXD2, FAAH2, FAIM2, FAM107B, FAM111B, FAM114A1, FAM185A, FAM227A, FAM227B, FAM234B, FANCB, FANK1, FARSA, FAS, FASTKD2, FAT3, FBXL7, FBXO42, FER, FGF17, FGF2, FGF9, FGFR2, FHIT, FHOD1, FITM2, FKBP11, FKBP2, FLT3, FMNL2, FNIP1, FOLH1, FRMD5, FRMPD1, FYB1, FYN, FZD5, FZD6, G3BP2, GAB1, GAB2, GABARAP, GABARAPL1, GABRA5, GALNT13, GANAB, GAPDH, GARIN5A, GAS2L3, GATD1, GATM, GBA1, GBA2, GCDH, GDA, GFOD1, GHITM, GIT2, GLI2, GLIS1, GLRB, GLT8D2, GLUL, GLYATL2, GNG3, GNL1, GNPDA1, GOLIM4, GOLT1B, GOT1, GPI, GPM6B, GPR63, GPR88, GPRASP3, GPX3, GRAMD1C, GRIN2B, GSDME, GSK3A, GSN, GSTM1, GTF3C4, GTF3C6, GUCY1B1, GULP1, H2AC25, H2AC8, H2BC13, H4C4, H4C9, HACD3, HAP1, HCCS, HEMK1, HES4, HEXD, HHAT, HIBCH, HIKESHI, HILPDA, HINT1, HIVEP2, HMBOX1, HMGB1, HMGCS1, HPDL, HPGD, HRH1, HSBP1, HSP90B1, HSPA13, HSPA5, HSPA8, HSPE1-MOB4, HYOU1, IDNK, IFI16, IFT43, IFT70A, IGF1, IGF1R, IKBIP, IL17RB, IL18R1, IL1RAPL2, INA, INPP5F, IP6K2, IQGAP1, IQGAP3, IQUB, IRAK1BP1, ISOC1, ITGA1, ITGA2, ITGB8, ITM2A, ITM2C, ITPRID2, ITSN2, JAM2, JAM3, KANK1, KANSL1L, KANTR, KAT14, KAT2B, KATNAL2, KCNA2, KCNC4, KCND3, KCNMB4, KCTD2, KDELR2, KDM1B, KDM6A, KDM7A, KHDRBS2, KIAA1958, KIF13B, KIF21A, KIF27, KIF3B, KIF6, KIFBP, KIT, KLF15, KLF3, KLHL36, KLHL42, KMT2E, KRAS, KRI1, LACC1, LAMA4, LAMTOR3, LANCL3, LCORL, LDHA, LGR5, LHFPL3, LIFR, LIG1, LIG4, LIMS1, LIN7A, LIPA, LMF1, LNPK, LPP, LRFN2, LRP1B, LRP2, LRP8, LRPAP1, LRRC1, LRRC23, LRRC63, LRTM2, LUZP2, LY6H, LYNX1, LYPD1, LYPD6, LYRM2, LYSMD2, M6PR, MAD1L1, MAGED2, MAGI2, MAIP1, MAN1A1, MAN1B1, MAN2A1, MAP1B, MAP3K1, MAP3K5, MAP4K4, MAP4K5, MAP7, MAPK9, MARCHF1, MARK3, MASP1, MAT2B, MBP, MCF2L, MCFD2, MCMDC2, MCPH1, MCU, MDH1, MDH2, MDM2, MED12L, MEGF10, MEST, MET, METTL1, METTL2B, MIB1, MICOS10, MICOS10-NBL1, MID1, MID1IP1, MIDEAS, MIEF1, MIF4GD, MKKS, MKX, MLYCD, MND1, MNS1, MOAP1, MOCS1, MORC3, MPHOSPH6, MRPL47, MRPS33, MRPS6, MSH4, MSI2, MSRB2, MT2A, MTHFSD, MTOR, MXI1, MYBL1, MYCBP, MYH7B, MYL12B, MYO16, MYO5B, MYO9A, N4BP1, N4BP2L1, N4BP2L2, NAA16, NAALADL2, NABP2, NADK, NAP1L1, NAP1L5, NASP, NBPF1, NCAM2, NCAPD3, NCKAP5, NCOR1, NCR3LG1, NDRG1, NDRG2, NDRG3, NDRG4, NDUFAF2, NDUFAF6, NDUFB11, NDUFS6, NECAB1, NEDD4, NEFH, NEFL, NEFM, NEMF, NFATC3, NFIA, NFIB, NFIL3, NHLRC3, NIM1K, NIPSNAP2, NKIRAS1, NLRC5, NMBR, NME1, NMNAT3, NMRAL1, NOD1, NOMO3, NOS1, NOTCH2, NPAS3, NPHP1, NR2E1, NR3C2, NRGN, NRM, NRN1L, NRSN2, NSG1, NTM, NTS, NUCB2, NUF2, NXF1, NYNRIN, OAZ1, OCRL, ODAD3, OFD1, OPCML, OPRK1, ORC1, OSBPL3, P2RX7, P4HA2, PACC1, PACRG, PADI2, PAFAH1B2, PALLD, PALMD, PARD3B, PARD6G, PAX6, PBX1, PBX3, PCDH11X, PCDH9, PCDHAC2, PCF11, PCID2, PCP4, PCP4L1, PCSK5, PCSK6, PCYOX1L, PDCL3, PDGFRA, PDLIM3, PDSS2, PDXP, PDZRN3, PEBP1, PEDS1-UBE2V1, PELI1, PEX5L, PFAS, PFKP, PFN2, PGAM1, PGRMC1, PHACTR3, PHF21A, PHF3, PHF8, PHLPP1, PIAS4, PIEZO2, PIN1, PINLYP, PIP4K2A, PIP4P2, PJA2, PKIG, PLAGL1, PLCE1, PLCH1, PLEKHA1, PLEKHB2, PLEKHG1, PLK2, PLOD1, PLPP1, PLSCR4, PLXNA2, PLXNC1, PMPCB, PMS2, PNPO, POFUT3, POLE2, POLR1B, POLR1F, POLR2M, POMGNT2, PON2, POR, POU2F2, POU3F4, PPCDC, PPFIBP1, PPIB, PPM1D, PPP1R3F, PPP2CA, PPP2R1A, PPP2R5A, PPT1, PRELID2, PRELID3A, PREPL, PRIM1, PRKAR1A, PRKCA, PRR16, PRRG1, PRRT3, PRSS12, PRTFDC1, PRUNE2, PSAP, PSMB3, PSMD12, PSMD2, PSMD3, PSMD8, PSME3, PSMG4, PTBP1, PTGES3, PTGES3L-AARSD1, PTPN13, PTPN4, PTPRE, PTPRK, PTRH2, PUS3, PXK, PYGB, QDPR, QKI, QSER1, RAB11B, RAB30, RAB3A, RAB3C, RAB3GAP1, RAB40B, RAB6A, RAB7A, RAD18, RAD54L, RANBP1, RANBP3L, RAPGEF3, RAPGEF6, RASGEF1B, RASGEF1C, RB1, RBBP6, RBM47, RBP4, RCAN1, RCL1, RDM1, REEP5, RERE, RESF1, RFX2, RFX3, RFX7, RGS20, RGS4, RGS5, RHBDF2, RHCG, RHOBTB2, RHOJ, RHOQ, RHOU, RHOV, RIGI, RILPL1, RIN2, RMND5A, RNF130, RNF144B, RNF169, RNF180, RNF220, RNF26, RNH1, RPL14, RPL15, RPL5, RPL7L1, RPLP0, RPS23, RRAGC, RSPO3, RTCA, RTN3, RUNX1, SACK1D, SAFB2, SAMD4B, SAMM50, SARAF, SCG2, SCG3, SCG5, SCIN, SDCBP, SDK1, SEC14L2, SEC24D, SEH1L, SELENOO, SELENOT, SEM1, SENP8, SEPTIN10, SERGEF, SERINC1, SERINC3, SERPINB6, SERTAD3, SEZ6L2, SF3A1, SFMBT2, SFRP1, SFT2D2, SFTPD, SGK1, SGMS1, SGSM1, SH3BGRL3, SH3BP2, SH3PXD2B, SHKBP1, SHMT1, SHPRH, SIAE, SIK3, SIMC1, SIRT5, SKAP2, SKI, SLAIN1, SLC12A1, SLC1A3, SLC22A23, SLC25A23, SLC25A3, SLC25A44, SLC25A5, SLC25A53, SLC27A4, SLC2A6, SLC35D3, SLC38A7, SLC39A11, SLC44A1, SLC44A5, SLC46A3, SLC4A5, SLC5A3, SLC71A1, SLC7A11, SLC9A1, SLC9A2, SLC9A6, SLC9A9, SLC9C1, SLCO1A2, SLCO5A1, SLITRK5, SMAD9, SMARCA2, SMC4, SMC5, SMG6, SMG9, SMIM10L1, SMIM10L2B, SMIM13, SMIM29, SMN2, SMPD1, SMPD4, SNAP23, SNX21, SOD1, SOX5, SP9, SPA17, SPATA13, SPECC1, SPECC1L, SPICE1, SPIN4, SPMIP5, SPMIP6, SPP1, SPRTN, SPRY4, SQLE, SREBF1, SRM, SRP19, SRPRA, SRPX2, SS18L1, SSBP3, SSBP4, SSR2, SST, ST18, ST3GAL1, ST6GAL1, ST6GALNAC3, STAG1, STAMBPL1, STARD13, STARD7, STIL, STON2, STRAP, STS, STUM, STX12, STX17, STXBP4, STXBP6, STYK1, SUB1, SUMF2, SUOX, SUPT20H, SV2A, SVEP1, SWT1, SYNDIG1L, SYNE2, SYNGR3, SYNJ1, SYNJ2, SYT11, SYT13, SYT4, SYT9, SYTL2, TAF1C, TARBP1, TBC1D1, TBC1D8, TBL1X, TBL1Y, TBXAS1, TCEAL2, TCF12, TCP1, TCP11L2, TCTA, TEAD1, TEFM, TENT5A, TERF2IP, TESK2, TEX9, TF, TFEB, TGFB3, TGFBR3, THSD7A, THY1, TJP2, TLNRD1, TLR5, TM7SF3, TM9SF3, TMA16, TMBIM6, TMEM126B, TMEM130, TMEM132E, TMEM144, TMEM14A, TMEM165, TMEM186, TMEM243, TMEM25, TMEM258, TMEM47, TMEM52, TMEM63A, TMEM64, TMSB4X, TMTC1, TMTC2, TMX2, TNFAIP8, TOM1L1, TOMM20, TOPORS, TOX4, TP53I11, TP53INP1, TPH2, TPI1, TPM2, TRAPPC14, TRERF1, TRHDE, TRHR, TRIB2, TRIM65, TRMT112, TRPC4AP, TRPM3, TRPS1, TRPT1, TSC22D4, TSHZ3, TSNAXIP1, TSPAN14, TSPYL1, TSPYL4, TSTD3P, TTC31, TTC4, TTC8, TTLL7, TTLL9, TUBA1A, TUBA1B, TUBA4A, TUBB, TUBB4A, TUNAR, TUT4, UACA, UBA2, UBAC1, UBB, UBE2E2, UBE2Q1, UBE2V1, UBLCP1, UBR1, UBXN2A, UCP2, UGT8, UHMK1, UNC13B, UNC5D, UNC80, UPRT, UQCRB, UROS, USP47, UVRAG, VAMP2, VAMP4, VANGL2, VARS2, VDAC2, VEGFC, VGLL4, VPS11, VPS13C, VPS33A, VPS35, VPS37B, VRK2, VSNL1, VWA5B2, VWC2L, WDR46, WDR6, WHRN, WIPF1, WNT2B, WSCD1, WWOX, XKR7, XPOT, XRCC3, XRCC6, XRN1, XRRA1, YIPF3, YIPF5, YIPF6, YPEL1, YTHDC1, YWHAB, YWHAH, ZBED4, ZBED5, ZBTB1, ZBTB16, ZBTB20, ZCCHC9, ZDHHC14, ZDHHC24, ZDHHC3, ZEB1, ZFC3H1, ZFP36L2, ZFP64, ZMYM5, ZNF141, ZNF146, ZNF155, ZNF174, ZNF189, ZNF224, ZNF280D, ZNF281, ZNF304, ZNF345, ZNF365, ZNF395, ZNF397, ZNF440, ZNF471, ZNF493, ZNF546, ZNF565, ZNF613, ZNF627, ZNF638, ZNF669, ZNF680, ZNF706, ZNF765, ZNF782, ZNF786, ZNF800, ZNF829, ZNF83, ZSCAN30, ZXDA, ZYG11B

Column: 41588_2024_1653_MOESM5_ESM.xlsx-44-Unnamed_3; 41588_2024_1653_MOESM5_ESM.xlsx-44-Unnamed_19; 41588_2024_1653_MOESM5_ESM.xlsx-44-Unnamed_35
Genes (54): ASCL1, E2F6, EGR1, EGR2, EGR3, EGR4, FIGLA, KLF1, KLF10, KLF11, KLF12, KLF14, KLF15, KLF16, KLF17, KLF2, KLF3, KLF4, KLF5, KLF6, KLF7, KLF9, MAZ, MYC, MYOD1, NHLH1, PATZ1, PRDM9, SP1, SP2, SP3, SP4, SP5, SP8, SP9, TCF12, TCF3, TCF4, TFDP1, YY2, ZBTB14, ZBTB7A, ZEB1, ZFP14, ZNF148, ZNF257, ZNF263, ZNF281, ZNF460, ZNF530, ZNF610, ZNF701, ZNF768, ZNF93

Column: 41588_2024_1653_MOESM5_ESM.xlsx-45-Unnamed_3; 41588_2024_1653_MOESM5_ESM.xlsx-45-Unnamed_19; 41588_2024_1653_MOESM5_ESM.xlsx-45-Unnamed_35
Genes (53): ASCL1, E2F6, EGR1, EGR2, EGR4, FIGLA, KLF1, KLF10, KLF11, KLF12, KLF14, KLF15, KLF16, KLF17, KLF2, KLF3, KLF4, KLF5, KLF6, KLF7, KLF9, MAZ, MYOD1, MYOG, NHLH1, PATZ1, PRDM9, SNAI1, SNAI2, SP1, SP2, SP3, SP4, SP5, SP8, SP9, TCF12, TCF3, TCF4, TFDP1, ZBTB14, ZEB1, ZFP14, ZKSCAN5, ZNF148, ZNF257, ZNF263, ZNF281, ZNF530, ZNF610, ZNF701, ZNF768, ZNF93

Column: 41588_2024_1653_MOESM5_ESM.xlsx-50-Symbols
Genes (440): ACP1, ACVR1C, AEBP2, AGTPBP1, AHI1, AIFM1, AKAP12, AKAP6, AKT3, ALCAM, ALPK1, ANAPC1, ARB2A, ARF4, ARHGAP10, ARID4B, ARL4A, ARL6, ARMC1, ARPC2, ARPC3, ASCC3, ASH1L, ASNS, ATF6, ATF7IP, ATG5, ATP6V1C1, ATP6V1E1, B3GALNT1, B3GNT2, BBOF1, BBS2, BCLAF1, BRAF, BRD7, BTBD1, BUB1, C8orf34, CALM2, CAMK2B, CAT, CBX3, CCDC112, CCDC148, CCDC186, CCDC47, CCSER1, CCSER2, CCT2, CDH11, CDK17, CDKL5, CDO1, CELF1, CENPQ, CENPV, CEP192, CFAP97, CHD1, CHKA, CHMP3, CHMP4B, CHTOP, CIRBP, CISD1, CISD2, CLASP1, CLTC, CMC2, CMC4, CMYA5, COPB2, COPS3, COX5B, COX7B, CPLX2, CRELD2, CSDE1, CTCF, CTPS2, CUL4A, CYLD, DBR1, DCLK2, DDIT4L, DDX18, DDX42, DDX46, DENR, DESI2, DGKB, DGKI, DHX36, DHX57, DHX9, DIS3, DNAJB11, DNM3, DPH5, DRC11, DRG1, DYNC1LI1, EBF1, EDN1, EEA1, EEPD1, EHBP1, EIF2S1, EIF3E, EIF4A2, EIF5B, EPB41L2, EPHA4, EPHA5, ERBB4, ESD, ESRRG, ETAA1, EXTL2, FARSB, FASTKD3, FBXW2, FBXW7, FIP1L1, FLT4, FMR1, FOXG1, FZD3, GABARAPL1, GADD45A, GALNT1, GALNT7, GATAD2B, GDAP2, GDPD1, GGNBP2, GLMN, GLUD1, GNL2, GOLGA4, GOLGB1, GPATCH8, GPCPD1, GRB14, HACD4, HACE1, HDAC2, HEATR1, HEY1, HINT1, HLTF, HMBS, HMG20A, HMGXB4, HNRNPR, HNRNPU, HSBP1, HSDL2, HSP90B1, HSPA9, HTATSF1, IBTK, ICE1, IDH3A, IFNGR1, IFT88, IGF2BP2, IL6ST, ILKAP, IMMT, INHBA, IPO7, ITPKA, KDM1A, KDM4C, KDM5B, KHDRBS1, KIAA0232, KIAA0586, KIF3A, KIF3B, KIF5C, KIT, KLF10, KLHL20, KPNA1, KPNB1, KYAT3, LAMTOR3, LARP7, LCLAT1, LDAH, LPGAT1, LPL, LRGUK, LUC7L2, MALT1, MAN2B2, MAPK6, MBIP, MCCC1, MED4, MEIS1, MERTK, METTL6, MFN1, MIB1, MKKS, MLF1, MPST, MRPL3, MRPL39, MSH2, MSH6, MSL3, MTMR1, MTTP, MTX2, MXRA7, NBAS, NDUFA6, NDUFB8, NDUFS6, NEK10, NFATC2, NFXL1, NLN, NMD3, NMNAT1, NOC3L, NRCAM, NTRK2, NTRK3, NUCB2, NUCKS1, NUCLEOLIN, NUP107, NUP155, OLFM3, ORC3, OTUD3, OXR1, PAFAH1B1, PAK3, PARD6B, PARK7, PARL, PBDC1, PBX3, PCGF6, PCM1, PCMT1, PDCD2L, PDSS1, PEAK1, PEPD, PFDN2, PFKFB2, PFN2, PHKB, PICALM, PIK3C2A, PIK3C3, PIK3R3, PITPNB, PITRM1, PLCL2, PLK2, PLRG1, PMEPA1, PNN, POLR3GL, PPA2, PPM1A, PRDM5, PREPL, PRKAA1, PRKAA2, PRKCB, PRKCD, PRKCE, PRKD1, PRKDC, PRPF4, PRPF40A, PSIP1, PSMA1, PSMA5, PSMC3, PSMC6, PSMD12, PSMD13, PSMD7, PTBP2, PTPN11, PTPN7, PTPRM, RAB6A, RABEPK, RABGGTB, RAD17, RAD50, RAD51D, RALBP1, RAPGEF6, RARS2, RBFOX1, RBM25, RBM26, RBMX, RCN2, RCOR1, REEP5, RGS17, RHOQ, RIDA, RIMKLB, RIMS1, RNF141, RNF20, RNF214, RP9, RPL19, RPL22, RPL36AL, RPL4, RPN2, RPS21, RPS4X, RPS6KA6, RRP15, RSRP1, RTN4, RTTN, RUFY2, S100PBP, SACS, SAR1B, SC5D, SCYL3, SEC63, SF3B1, SFMBT1, SKIC8, SLC25A13, SLC25A5, SLC30A9, SLC35A1, SLC41A2, SLC4A10, SLC4A1AP, SMAD2, SMIM20, SMIM8, SNAP25, SNRPA1, SNRPB2, SNX13, SNX14, SNX24, SPOP, SQLE, STARD4, STAT1, STIL, STK39, STRAP, STRN, SUCLA2, SUCLG1, SUCO, SUGP2, SUPT16H, SYT4, TCAIM, TDRD3, TET1, TFDP1, TFRC, THADA, THRAP3, TM9SF2, TMEM168, TMEM209, TOMM20, TOPBP1, TPMT, TPR, TRAF5, TRDMT1, TRIM37, TRMT10A, TST, TTC3, TUSC3, TXN, TXNDC12, TXNDC16, UBE2N, UBE2Q2, UBE2V2, UBP1, UBR3, ULK4, UQCRFS1, URI1, USO1, USP33, USP8, UTP6, VAPA, VCPIP1, VLDLR, VPS33A, VPS35, VPS54, VRK1, WDHD1, WDR31, WDR43, WRN, WSB1, WWP1, XRN2, YEATS4, YME1L1, YTHDC2, YWHAB, ZC3H7A, ZCCHC17, ZCCHC7, ZGRF1, ZMYM6, ZMYND11, ZNF101, ZNF326, ZNF7, ZNF804B, ZNF850

Column: 41588_2024_1653_MOESM5_ESM.xlsx-51-Symbols
Genes (364): ABCB10, ADAM10, AEBP2, AGBL3, AGTPBP1, AHI1, AKAP6, AKAP9, AKT3, ALCAM, ALPK1, ANAPC1, ANAPC4, ANP32B, ARB2A, ARHGAP10, ARID4B, ARL6, ARPC3, ASH1L, ATF7IP, ATP6V1E1, B3GNT2, BBOF1, BBS2, BCAT2, BCLAF1, BECN1, BICC1, BUB1, C18orf21, C8orf34, CAB39L, CALM2, CAT, CBR3, CCDC112, CCDC148, CCDC186, CCDC47, CCSER2, CDC5L, CDH11, CDO1, CEP15, CEP192, CEP78, CFAP97, CHD1, CHKA, CHMP3, CHMP4B, CIRBP, CKLF, CLCC1, CLTC, CMC4, CMPK1, CMYA5, COX4I1, COX6C, COX7B, CPLX2, CSDE1, CTNNB1, CTNNBL1, CYP7B1, DBR1, DCAF13, DCLK2, DDHD2, DDIT4L, DDX18, DDX46, DGKB, DHX36, DHX57, DIABLO, DNAJB11, DNAJC14, DONSON, DPH5, DRC11, DST, DUSP6, DYNC1I2, EBAG9, EGFR, EIF3D, EIF3E, EIF4A2, EIF5B, ELL2, ELP2, EPB41L2, EPHA5, EXTL2, FBXW2, FBXW7, FILIP1, FIP1L1, FKTN, FNBP1, GALNT1, GALNT7, GATAD1, GCSH, GDAP2, GDPD1, GEMIN5, GGNBP2, GLCE, GLMN, GLO1, GNL2, GOLGA4, GOLGB1, GPATCH8, GPCPD1, GRB14, HACE1, HDAC2, HEATR1, HEY1, HINT1, HLTF, HMGXB4, HS3ST5, HSBP1, HSP90B1, HSPA9, IBTK, ICE1, IFT88, IGF2BP2, IL6ST, IMMT, IMPACT, ING3, KDM1A, KDM4C, KHDRBS1, KIAA0232, KIAA0586, KIF5C, KLF10, KLHL20, KPNA1, KPNB1, LAMTOR3, LARP7, LBR, LGR5, LPGAT1, LPL, LUC7L2, MAP3K4, MAT2B, ME1, MIB1, MKKS, MLF1, MPST, MRPL3, MRPL32, MSH2, MTMR1, MTX2, MYLIP, MYO9A, NASP, NBN, NCKAP5, NDST4, NDUFA6, NDUFS6, NEK10, NEMF, NFX1, NLN, NME6, NMNAT1, NOC3L, NRDE2, NUCB2, NUCKS1, NUCLEOLIN, NUP107, NUP155, NUP88, ORC3, OTUD3, OTUD6B, OXR1, P2RY14, PAFAH1B1, PAK3, PARD3, PARD6B, PARK7, PARL, PBDC1, PCBP2, PCSK6, PDCD2L, PDE6D, PDSS1, PFKFB2, PHKB, PIK3C2A, PIK3R3, PITPNB, PITRM1, PLCL2, PLEKHA5, PLK2, PNISR, PNN, PNO1, POLR3GL, POU3F3, PPA2, PPP4R1, PRKAA2, PRKCB, PRKCD, PRKCE, PRKCQ, PRKD1, PRKDC, PSIP1, PSMA1, PSMA5, PSMA7, PSMC3, PSMC6, PSMD7, PTBP2, PTBP3, PTPN11, PTPN7, PTPRD, PTPRM, RAD17, RAD50, RALB, RALBP1, RANBP9, RAPGEF6, RB1CC1, RBM25, RBM6, RBMX, REV1, RHOQ, RIMS1, RNF141, RNF20, RNF214, RPL19, RPL22, RPL36AL, RPL4, RPLP0, RPS21, RPS4X, RSRP1, RTN4, RTTN, S100PBP, SACS, SAR1B, SASH1, SCAF8, SDC2, SEC63, SF3B1, SKIC8, SLC25A15, SLC25A30, SLC30A9, SLC35A1, SLC35A5, SLC41A2, SLC4A10, SLC4A1AP, SMARCD1, SMC4, SMIM20, SNRPA1, SNRPB2, SNX9, SPOP, SRBD1, SRP14, SRSF2, STAM2, STARD4, STRN, STUM, STXBP6, SUCLA2, SUCO, SUPT16H, SUPV3L1, SYT4, TCAIM, TDRD3, TET1, TFDP1, TFRC, THADA, THOC3, THRAP3, TM2D1, TMEM168, TMEM220, TOMM20, TPMT, TPR, TRDMT1, TRIM37, TRMT10A, TRNT1, TSPAN2, TSR1, TTC1, TTC3, TUBGCP5, TUSC3, TXNDC16, UBE2T, UBR3, ULK3, URI1, USO1, USP16, USP33, USP7, USP8, UTP6, VCPIP1, VLDLR, VPS35, VPS45, VPS4B, VRK1, WDR43, WDR89, WRN, WSB1, WWC1, WWP1, XPA, XRN2, YEATS4, YME1L1, ZC3H7A, ZCCHC7, ZFYVE16, ZGRF1, ZMYND11, ZNF226, ZNF326

Column: 41588_2024_1653_MOESM5_ESM.xlsx-54-Genes
Genes (184): ABI3BP, ACE, ACVR1C, ACY1, ADCY5, ADORA2A, AGO4, AKT2, ANKRD35, ANKS1B, ANO3, ARPP19, ARPP21, ASL, ATF6, ATP2B1, B3GNT2, BAIAP2, BANK1, BCR, BRINP3, CA11, CA12, CAMK1G, CAMK2N1, CAMKK2, CAP1, CBX4, CBX8, CCDC177, CCDC87, CCM2, CDH18, CEP164, CHN1, CLSPN, CNR1, CNTN5, CNTNAP3, COCH, CROCC, CTTNBP2, CYP4X1, DDIT4L, DDN, DDX11, DMKN, DNAH1, DNAI4, DOCK4, DPY19L3, DRD1, DSG2, DSP, DUSP14, DUSP18, DUSP23, EPHX1, FAM184B, FANCB, FBLN5, FMNL1, GABRD, GALNS, GAREM1, GASK1B, GBA2, GIPC2, GNG3, GPM6B, GPR139, GPR149, GPR6, GPR83, GREB1L, GRM4, GSG1L, GSTO1, HBEGF, HEBP1, HOMER1, HOOK2, HPCA, HTR1B, HTR2C, HYCC1, ID4, IFNLR1, INHBA, INSYN2B, ITGA5, ITGA9, ITPR1, JCAD, KCNAB1, KCNH4, KCTD1, KDM4B, LMO2, LRRC10B, LRRK2, LRRN3, LZTS3, MYH7, MYO5C, N4BP2, NAGK, NETO2, NPL, NREP, NRN1L, ONECUT1, OSBPL8, PCDH20, PCP4, PDE10A, PDE1B, PENK, PHEX, PLCXD1, POLR2A, PPP1CA, PPP1R16B, PPP1R1A, PPP1R1B, PPP2R2A, PPP3CA, PPP4R4, PSME1, PTPN5, PTPN7, PXDN, RASGRP2, RBM11, RBP4, RERG, RGS14, RGS19, RGS4, RGS7BP, RGS9, RHOBTB2, RNF207, RPS6KA4, RUNX2, RXRG, S100A10, SACK1D, SAMD14, SCN4B, SCN9A, SEC14L1, SFMBT2, SFN, SGK3, SH2D5, SH3YL1, SHANK3, SHISA2, SLC45A3, SLMAP, SMOC1, SOHLH1, SPOCK3, STK32A, SYDE2, TBC1D4, TBC1D8, TCF7, TESC, TPM2, TRPC7, TTLL3, VILL, VPS37D, VRK1, VWA5B2, VWA7, WIPF3, WT1, ZBTB18, ZFYVE28, ZNF7, ZNF711

Column: 41588_2024_1653_MOESM5_ESM.xlsx-55-Genes
Genes (184): ABI3BP, ACE, ACVR1C, ACY1, ADCY5, ADORA2A, AGO4, AKT2, ANKRD35, ANKS1B, ANO3, ARPP19, ARPP21, ASL, ATF6, ATP2B1, B3GNT2, BAIAP2, BANK1, BCR, BRINP3, CA11, CA12, CAMK1G, CAMK2N1, CAMKK2, CAP1, CBX4, CBX8, CCDC177, CCDC87, CCM2, CDH18, CEP164, CHN1, CLSPN, CNR1, CNTN5, CNTNAP3, COCH, CROCC, CTTNBP2, CYP4X1, DDIT4L, DDN, DDX11, DMKN, DNAH1, DNAI4, DOCK4, DPY19L3, DRD1, DRD2, DSG2, DUSP14, DUSP18, DUSP23, EPHX1, FAM184B, FANCB, FBLN5, FMNL1, GABRD, GALNS, GAREM1, GASK1B, GBA2, GIPC2, GNG3, GPM6B, GPR139, GPR149, GPR6, GPR83, GREB1L, GRM4, GSG1L, GSTO1, HBEGF, HEBP1, HOMER1, HOOK2, HPCA, HTR1B, HTR2C, HYCC1, ID4, IFNLR1, INHBA, INSYN2B, ITGA5, ITGA9, ITPR1, JCAD, KCNAB1, KCNH4, KCTD1, KDM4B, LMO2, LRRC10B, LRRK2, LRRN3, LZTS3, MYH7, MYO5C, N4BP2, NAGK, NETO2, NPL, NREP, NRN1L, ONECUT1, OSBPL8, PCDH20, PCP4, PDE10A, PDE1B, PENK, PHEX, PLCXD1, POLR2A, PPP1CA, PPP1R16B, PPP1R1A, PPP1R1B, PPP2R2A, PPP3CA, PPP4R4, PSME1, PTPN5, PTPN7, PXDN, RASGRP2, RBM11, RBP4, RERG, RGS14, RGS19, RGS4, RGS7BP, RGS9, RHOBTB2, RNF207, RPS6KA4, RUNX2, RXRG, S100A10, SACK1D, SAMD14, SCN4B, SCN9A, SEC14L1, SFMBT2, SFN, SGK3, SH2D5, SH3YL1, SHANK3, SHISA2, SLC45A3, SLMAP, SMOC1, SOHLH1, SPOCK3, STK32A, SYDE2, TBC1D4, TBC1D8, TCF7, TESC, TPM2, TRPC7, TTLL3, VILL, VPS37D, VRK1, VWA5B2, VWA7, WIPF3, WT1, ZBTB18, ZFYVE28, ZNF7, ZNF711

Column: 41588_2024_1653_MOESM5_ESM.xlsx-56-Symbols
Genes (583): ABCA2, ABCA7, ABI1, ACSL3, ACSL6, ACTN2, ACVR1C, ADAMTS6, ADAMTSL1, ADCY5, ADGRA2, ADGRB2, ADORA2A, ADRA2B, AFMID, AGFG2, AGO4, AKAP9, AKT2, ALOXE3, AMZ1, ANKFY1, ANKHD1, ANKRD35, ANKRD45, ANKS1B, ANO3, AP1AR, AP1S1, AP2S1, APAF1, APPL2, APRT, AQP4, AREL1, ARF3, ARFGEF2, ARFGEF3, ARHGAP20, ARHGAP33, ARHGEF28, ARID5B, ARL3, ARPC1A, ARPP19, ARPP21, ARRDC2, ARRDC3, ASAH1, ASL, ASPHD2, ASRGL1, ATP1B3, ATP2B1, ATP5MC1, ATXN1, B4GALT6, BAALC, BAIAP2, BBX, BCR, BMPR1A, BPTF, BRD3, BTBD1, CACNA2D3, CACNB3, CALB1, CALM1, CAMK2B, CAMK4, CAMKK1, CCM2, CCNE2, CCNG2, CCNI, CCNO, CCP110, CD200, CD82, CDC42BPB, CDK19, CELF1, CELF2, CEP83, CHMP1B, CHN1, CHRM4, CIART, CITED2, CKB, CLDN1, CLSPN, CNKSR2, CNR1, CNTN5, COCH, CORO1C, CPNE5, CRABP2, CREB3L2, CRIP2, CRYM, CUL7, CYFIP2, CYP4X1, DAB1, DACH1, DBP, DDAH1, DDIT4L, DDN, DDX11, DEK, DENR, DESI1, DGKB, DIAPH2, DLG2, DLG3, DLG4, DLG5, DLX6, DMKN, DMTN, DNAJC2, DNAJC7, DOCK4, DOCK9, DOP1B, DPY19L1, DPY19L3, DPYSL4, DRD1, DSCAML1, DST, DUSP18, DUSP23, DYM, DYNC1H1, ECE2, ECHDC2, EDNRB, EFCAB12, ELAVL3, EPHB6, ERBIN, EVI5, EXPH5, EYA1, FAIM2, FAM171B, FAM184B, FAM53B, FAM53C, FANCB, FAT1, FBN1, FBXW8, FERMT2, FGFR1OP2, FIBIN, FLOT1, FLRT2, FNBP1L, FNDC3B, FOXK1, FOXN2, FRY, G6PC3, GABRD, GALK1, GALNT13, GAMT, GASK1B, GIT1, GJC3, GNAO1, GNB5, GNG7, GNL1, GPD1, GPD2, GPM6B, GPR137C, GPR139, GPR155, GPR6, GPR85, GPRIN3, GREB1L, GRIK2, GRIPAP1, GRK5, GRM3, GRM5, GSG1L, GTF3C5, HACD2, HEY1, HGSNAT, HPCA, HRAS, HTR2A, HTR2C, HTT, HYCC1, ID2, ID4, IER5L, IFNGR2, IFNLR1, IFT57, IGFBP6, IGSF9, IL10RA, INKA2, INPP5F, INPP5J, IPPK, ISL1, ISLR2, ITGA1, ITGA5, ITGA9, ITPKA, ITPR1, IVNS1ABP, JAG1, JAM2, JOSD1, KCMF1, KCNAB1, KCNB1, KCNG1, KCNH3, KCNH4, KCNIP4, KCNQ2, KCTD1, KCTD17, KCTD8, KDM3A, KDM4A, KDM4B, KIDINS220, KIF21A, KIF26B, KIF5C, KLF16, KLHL1, KLHL2, KSR1, KTN1, L3MBTL3, LAMC2, LCA5, LCORL, LDB2, LDLRAD4, LGI1, LHFPL5, LIPE, LMAN2L, LMO2, LMO3, LRCH3, LRRC10B, LRRC23, LRRK2, LRRN3, LTBP3, LUZP2, LYNX1, LZTS2, LZTS3, MACROD1, MAFA, MAN2B2, MAP1A, MAP3K3, MAP6D1, MAPK4, MAPK8IP1, MEIS1, METTL8, MFAP3L, MKNK2, MLLT1, MPDZ, MSANTD1, MSL1, MSMO1, MUS81, MXD1, MYADM, MYH7B, MYO18A, MYO5C, MYT1, N4BP2, N4BP3, NAGK, NAMPT, NAP1L1, NCKAP1, NDRG3, NDUFB4, NEBL, NECAB1, NECAB2, NEFM, NETO2, NEXN, NHS, NICN1, NIN, NINJ1, NIPAL3, NOP2, NPAS2, NPTN, NRARP, NREP, NT5E, NTAQ1, NTHL1, NTRK3, NTSR2, NUMA1, NUP35, NUS1, OCEL1, OGT, OLIG1, OPRK1, OPRM1, OTUD7B, PAQR7, PARP6, PCDH10, PCDH11X, PCDH15, PCDH19, PCDH20, PCP4, PCYOX1L, PDE10A, PDE1B, PDE8A, PDZD4, PELI2, PENK, PEX26, PHACTR1, PHF2, PIF1, PIGT, PITPNM2, PITPNM3, PKP2, PLCB1, PLD3, PLEKHF2, PLEKHM3, PLP1, PLPPR2, PLXNA3, PMEPA1, PMP22, PNMA2, POFUT4, POLR1B, POLR2A, POM121, POP5, PPFIA2, PPP1CA, PPP1R12C, PPP1R16B, PPP1R1A, PPP1R1B, PPP1R3C, PPP1R9A, PPP1R9B, PPP2R2A, PPP2R2C, PPP3CA, PPP3R1, PPP4R4, PRADC1, PRICKLE2, PRIMA1, PRKAB2, PRKACB, PRKCA, PRKCB, PRKCQ, PRMT8, PRPF8, PRRC2C, PSAT1, PSD, PTCD1, PTK7, PTP4A2, PTPN5, PTPN7, PTPRB, PTPRO, PTPRZ1, QDPR, R3HDM1, RAB15, RABAC1, RAD52, RALGAPA1, RAPGEFL1, RARB, RASD2, RASGEF1A, RASGRP2, RASL10B, RBCK1, RBP4, REPS1, RGMB, RGS14, RGS4, RGS5, RGS7BP, RGS9, RHOBTB2, RIN1, RNF144A, RNF7, RNFT2, RNPEP, RPL27A, RPL31, RPRM, RPS6KA4, SACK1D, SAMD1, SAMHD1, SAT2, SCG3, SCN3B, SCN4B, SCUBE3, SEC14L1, SEMA3E, SEMA4D, SEMA7A, SEPTIN11, SEPTIN3, SEPTIN5, SEPTIN7, SESN3, SEZ6, SFMBT2, SFPQ, SFSWAP, SGK3, SH2D5, SH3KBP1, SIMC1, SIPA1L1, SLC16A11, SLC16A14, SLC16A6, SLC18B1, SLC1A2, SLC22A17, SLC25A11, SLC25A23, SLC30A9, SLC38A2, SLC39A8, SLC40A1, SLC4A4, SLC75A1, SLC8A2, SLITRK2, SLITRK5, SLMAP, SMARCD1, SMARCD3, SMG5, SMOC1, SND1, SNW1, SNX25, SNX7, SORBS1, SOWAHA, SOX11, SP3, SPCS3, SPNS2, SPOCK3, SPTBN2, SPX, SRRT, SRSF2, SSBP4, SSR3, SSTR4, ST3GAL2, ST8SIA3, STARD13, STAU2, STIM1, STK32A, STRN, SULF2, SYN3, SYNDIG1L, SYP, SYTL5, TAC1, TAF4, TAGLN, TANGO6, TCF7, TENM3, TESC, TET1, TGFBR1, TLK1, TMEM100, TMEM101, TMEM121B, TMEM161A, TMEM258, TMEM62, TMEM9, TMOD1, TMOD3, TNKS, TPPP, TRA2A, TRAIP, TRIM24, TRIM37, TRIM59, TRIM7, TRIQK, TRPM2, TSLIG3C, TSNAX, TSPAN2, TTC3, TTLL7, TTN, TTYH1, UBE2E2, UBQLN4, UBR2, UPF2, UQCRB, URB2, USP11, USP22, USP32, UST, VARS2, VDR, VEGFC, VMP1, VPS9D1, VTI1B, VWA5B2, VWA7, WDFY3, WWC1, YIF1B, ZCWPW1, ZFP91, ZFPM1, ZFYVE28, ZP1, ZSWIM6

Column: 41588_2024_1653_MOESM5_ESM.xlsx-57-Symbols
Genes (577): ABCA2, ABCA7, ABI1, ACSL3, ACSL6, ACTN2, ACVR1C, ADAMTS6, ADAMTSL1, ADCY5, ADGRA2, ADGRB2, ADORA2A, ADRA2B, AFMID, AGFG2, AGO4, AKAP9, AKT2, ALOXE3, AMZ1, ANKFY1, ANKHD1, ANKRD35, ANKRD45, ANKS1B, ANO3, AP1AR, AP1S1, AP2S1, APAF1, APPL2, APRT, AQP4, AREL1, ARF3, ARFGEF2, ARFGEF3, ARHGAP20, ARHGAP33, ARHGEF28, ARID5B, ARL3, ARPC1A, ARPP19, ARPP21, ARRDC2, ARRDC3, ASAH1, ASL, ASPHD2, ASRGL1, ATP1B3, ATP2B1, ATP5MC1, ATXN1, B4GALT6, BAIAP2, BBX, BCR, BMPR1A, BPTF, BRD3, BTBD1, CACNA2D3, CACNB3, CALB1, CALM1, CAMK2B, CAMK2N1, CAMK4, CAMKK1, CCM2, CCNE2, CCNG2, CCNI, CCNO, CCP110, CD200, CD82, CDC42BPB, CDK19, CELF1, CELF2, CEP83, CHMP1B, CHN1, CIART, CITED2, CKB, CLDN1, CLSPN, CNKSR2, CNR1, CNTN5, COCH, CORO1C, CPNE5, CRABP2, CREB3L2, CRIP2, CRYM, CUL7, CYFIP2, CYP4X1, DAB1, DACH1, DBP, DDAH1, DDIT4L, DDN, DDX11, DEK, DENR, DESI1, DGKB, DIAPH2, DLG2, DLG3, DLG4, DLG5, DLX6, DMKN, DMTN, DNAJC2, DNAJC7, DOCK4, DOCK9, DOP1B, DPY19L1, DPY19L3, DPYSL4, DRD1, DRD2, DSCAML1, DST, DUSP18, DUSP23, DYM, DYNC1H1, ECE2, ECHDC2, EDNRB, EFCAB12, ELAVL3, EPHB6, ERBIN, EVI5, EXPH5, EYA1, FAIM2, FAM171B, FAM184B, FAM53B, FAM53C, FANCB, FAT1, FBN1, FBXL16, FBXW8, FERMT2, FGFR1OP2, FIBIN, FLOT1, FLRT2, FNBP1L, FNDC3B, FOXK1, FOXN2, FRY, G6PC3, GABRD, GALK1, GALNT13, GAMT, GASK1B, GIT1, GJC3, GNAO1, GNB5, GNG7, GNL1, GPD1, GPD2, GPM6B, GPR137C, GPR139, GPR155, GPR6, GPR85, GPRIN3, GREB1L, GRIK2, GRIPAP1, GRK5, GRM3, GRM5, GSG1L, GTF3C5, HACD2, HEY1, HGSNAT, HPCA, HRAS, HTR2A, HTR2C, HTT, HYCC1, ID2, ID4, IER5L, IFNGR2, IFNLR1, IFT57, IGFBP6, IGSF9, IL10RA, INKA2, INPP5F, INPP5J, IPPK, ISL1, ISLR2, ITGA1, ITGA5, ITGA9, ITPKA, ITPR1, IVNS1ABP, JAG1, JAM2, JOSD1, KCMF1, KCNAB1, KCNB1, KCNG1, KCNH3, KCNH4, KCNIP3, KCNIP4, KCNQ2, KCTD1, KCTD17, KCTD8, KDM3A, KDM4A, KDM4B, KIDINS220, KIF21A, KIF5C, KLF16, KLHL1, KLHL2, KSR1, KTN1, L3MBTL3, LAMC2, LCA5, LCORL, LDB2, LDLRAD4, LGI1, LHFPL5, LIPE, LMAN2L, LMO2, LMO3, LRCH3, LRRC10B, LRRC23, LRRK2, LRRN3, LTBP3, LUZP2, LYNX1, LZTS2, LZTS3, MACROD1, MAFA, MAN2B2, MAP1A, MAP3K3, MAP6D1, MAPK4, MAPK8IP1, MEIS1, METTL8, MFAP3L, MKNK2, MLLT1, MPDZ, MSANTD1, MSL1, MSMO1, MUS81, MXD1, MYADM, MYH7B, MYO18A, MYO5C, MYT1, N4BP2, N4BP3, NAGK, NAMPT, NAP1L1, NCKAP1, NDRG3, NDUFB4, NEBL, NECAB1, NECAB2, NEFM, NETO2, NEXN, NHS, NICN1, NIN, NINJ1, NIPAL3, NOP2, NPAS2, NPTN, NRARP, NREP, NT5E, NTAQ1, NTHL1, NTRK3, NTSR2, NUMA1, NUP35, NUS1, OCEL1, OGT, OLIG1, OPRD1, OPRK1, OPRM1, OTUD7B, PAQR7, PARP6, PCDH10, PCDH11X, PCDH15, PCDH20, PCP4, PCYOX1L, PDE10A, PDE1B, PDE8A, PDZD4, PELI2, PENK, PEX26, PHACTR1, PHF2, PIF1, PIGT, PITPNM2, PITPNM3, PKP2, PLCB1, PLD3, PLEKHF2, PLEKHM3, PLP1, PLPPR2, PMEPA1, PMP22, PNMA2, POFUT4, POLR1B, POLR2A, POM121, POP5, PPFIA2, PPP1CA, PPP1R12C, PPP1R16B, PPP1R1A, PPP1R1B, PPP1R3C, PPP1R9A, PPP1R9B, PPP2R2A, PPP2R2C, PPP3CA, PPP3R1, PPP4R4, PRADC1, PRICKLE2, PRIMA1, PRKAB2, PRKACB, PRKCA, PRKCB, PRKCQ, PRMT8, PRPF8, PRRC2C, PSAT1, PSD, PTCD1, PTK7, PTP4A2, PTPN5, PTPN7, PTPRB, PTPRO, PTPRZ1, QDPR, R3HDM1, RAB15, RABAC1, RAD52, RALGAPA1, RAPGEFL1, RARB, RASD2, RASGEF1A, RASGRP2, RBCK1, RBP4, REPS1, RGMB, RGS14, RGS4, RGS5, RGS7BP, RGS9, RHOBTB2, RIN1, RNF144A, RNF7, RNFT2, RNPEP, RPL27A, RPL31, RPRM, RPS6KA4, SACK1D, SAMHD1, SAT2, SCG3, SCN3B, SCN4B, SEC14L1, SEMA3E, SEMA4D, SEMA7A, SEPTIN11, SEPTIN3, SEPTIN5, SEPTIN7, SESN3, SEZ6, SFMBT2, SFPQ, SFSWAP, SGK3, SH2D5, SH3KBP1, SIMC1, SIPA1L1, SLC16A11, SLC16A14, SLC16A6, SLC18B1, SLC1A2, SLC22A17, SLC25A11, SLC25A23, SLC30A9, SLC38A2, SLC39A8, SLC40A1, SLC4A4, SLC75A1, SLC8A2, SLITRK2, SLITRK5, SLMAP, SMARCD1, SMARCD3, SMG5, SMOC1, SND1, SNW1, SNX25, SNX7, SORBS1, SOWAHA, SOX11, SP3, SPCS3, SPNS2, SPOCK3, SPTBN2, SPX, SRRT, SRSF2, SSBP4, SSR3, ST3GAL2, ST8SIA3, STARD13, STAU2, STIM1, STK32A, STRN, SYN3, SYNDIG1L, SYP, SYTL5, TAC1, TAF4, TAGLN, TANGO6, TCF7, TENM3, TESC, TET1, TGFBR1, TLK1, TMEM100, TMEM101, TMEM121B, TMEM161A, TMEM258, TMEM62, TMEM9, TMOD1, TMOD3, TNKS, TPPP, TRA2A, TRAIP, TRIM24, TRIM37, TRIM59, TRIM7, TRIQK, TRPM2, TSLIG3C, TSNAX, TSPAN2, TTC3, TTLL7, TTN, UBE2E2, UBQLN4, UBR2, UPF2, UQCRB, URB2, USP11, USP22, USP32, UST, VARS2, VEGFC, VMP1, VPS9D1, VTI1B, VWA5B2, VWA7, WDFY3, WWC1, YIF1B, ZCWPW1, ZFP91, ZFPM1, ZFYVE28, ZP1, ZSWIM6, ZYX
